Paper: PMC11199634
Gene lists read by software from the paper's tables and supplementary files (Rummagene). Names were converted to human gene symbols, whatever the organism studied; row order is not kept.

Column: 41467_2024_49746_MOESM6_ESM.xlsx-Hoja1-Unnamed_1
Genes (6): PNISR PPP1R7 GEN1 UGT1A6 SACS NID1
